Paper: PMC12830897
Gene lists read by software from the paper's tables and supplementary files (Rummagene). Names were converted to human gene symbols, whatever the organism studied; row order is not kept.

Column: 41467_2025_67674_MOESM7_ESM.xlsx-Fig_5h-Unnamed_1
Genes (27): CCL3, CXCL10, CCL1, IL4, IFNG, CXCL13, CXCL16, CCL24, CX3CL1, CCL2, CCL27, CXCL11, CCL20, CCL7, CCL19, CXCL5, CCL22, TNF, CCL4, CCL5, IL10, CCL17, IL6, CXCL12, IL2, CXCL1, CCL11
